Paper: PMC7930497
Gene lists read by software from the paper's tables and supplementary files (Rummagene). Names were converted to human gene symbols, whatever the organism studied; row order is not kept.

Column: Table_3.xlsx-correlation_analysis-node1
Caption: Click here for additional data file
Genes (40): NLRP4 TRAF2 TAX1BP1 RIGI UBC DDX41 TICAM2 NLRC3 IRF3 STAT6 RELA TRAF6 EXOC2 TLR3 TNFAIP3 IFI16 TBK1 DDX3X AZI2 CALCOCO2 SIKE1 TICAM1 RNF135 PTPN11 IRF7 DTX4 LY96 TANK IL37 MAVS TRAF5 IKBKE IKBKG TLR4 IFIH1 SQSTM1 TRAF3 TRIM25 STING1 OPTN

Column: Table_3.xlsx-correlation_analysis-node2
Caption: Click here for additional data file
Genes (36): TRIM25 SIKE1 TRAF6 MAVS IRF7 NLRP4 TLR4 PTPN11 TRAF2 TLR3 OPTN IRF3 TRAF5 NLRC3 LY96 TICAM2 RIGI IFI16 TAX1BP1 TNFAIP3 RNF135 IFIH1 EXOC2 TBK1 STING1 UBC IKBKE TANK TRAF3 TICAM1 IKBKG STAT6 SQSTM1 CALCOCO2 ZBP1 RELA

Column: Table_3.xlsx-function-node
Caption: Click here for additional data file
Genes (41): UBC TLR3 RIGI TNFAIP3 TRAF5 EXOC2 IFI16 TBK1 MAVS IRF7 DTX4 ZBP1 PTPN11 IKBKE SIKE1 NLRP4 LY96 TRAF6 TICAM2 SQSTM1 NLRC3 IL37 TAX1BP1 DDX41 TRAF3 RELA STAT6 OPTN TRIM25 TRAF2 DDX3X CALCOCO2 IFIH1 AZI2 TICAM1 TANK RNF135 IRF3 TLR4 STING1 IKBKG
